Source: Rummagene, which extracts columns of genes from supplementary tables. Genes are given as human symbols even where the study used another organism, and not in the table's order.

Genes (40): PTGES CAMKK1 PYURF VSIG4 FKBP5 WNT3 HIC1 TPST1 RNF103-CHMP3 SHROOM2 CCL1 STC1 DAAM2 AREG SIGLEC11 KCNE1 TBX3 EDNRB COL9A2 CLEC4F EMP2 GREM1 C1QC OLFML2B SDS COL6A5 CLEC10A SMIM10L2A KCNMA1 H4C15 PINLYP TGM2 GCKR PRCD IL18R1 KCNJ10 DHRS3 MLXIPL STARD13 IL31RA
Column: Table1.docx-2-Gene_symbol

Genes (12): EDNRB VSIG4 KCNE1 TPST1 TMIGD3 BCL2L2-PABPN1 SLC5A9 FKBP5 MSR1 DAAM2 EMP2 SMN2
Column: Table1.docx-3-Gene_symbol

Paper: PMC13585923
